Paper: PMC11368698 (part 1 of 2)
Gene lists read by software from the paper's tables and supplementary files (Rummagene). Names were converted to human gene symbols, whatever the organism studied; row order is not kept.

Column: mmc2.xlsx-ASD_Genes_FM_vs_MGL-Ensembl_Gene_ID
Genes (936): ABAT ABCA10 ABCA13 ABCA7 ACD ACE ACHE ACTB ACTL6B ACTN4 ACY1 ADA ADCY3 ADCY5 ADK ADNP ADORA2A ADORA3 ADRB2 ADSL ADSS2 AFF2 AGAP1 AGAP2 AGBL4 AGMO AGO1 AGO3 AGO4 AGTR2 AHDC1 AHI1 AKAP9 ALDH1A3 ALDH5A1 ALG6 AMPD1 AMT ANK2 ANK3 ANKRD11 ANKS1B ANXA1 AP1S2 AP2S1 APBA2 APBB1 APH1A AR ARHGAP32 ARHGAP5 ARHGEF10 ARHGEF9 ARID1B ARID2 ARNT2 ARX ASAP2 ASB14 ASH1L ASMT ASPM ASTN2 ASXL3 ATP10A ATP1A1 ATP1A3 ATP2B2 ATP6V0A2 ATRX AUTS2 AVPR1A AVPR1B AZGP1 BAZ2B BBS4 BCAS1 BCKDK BCL11A BCORL1 BICDL1 BIRC6 BRAF BRCA2 BRD4 BRSK2 BRWD3 BST1 BTAF1 BTRC C12orf57 C15orf62 CA6 CACNA1A CACNA1B CACNA1C CACNA1D CACNA1E CACNA1F CACNA1G CACNA1H CACNA1I CACNA2D1 CACNA2D3 CACNB2 CADM1 CADM2 CADPS CADPS2 CAMK2A CAMK2B CAMK4 CAPN12 CAPRIN1 CARD11 CASK CASZ1 CC2D1A CCDC88C CCDC91 CCIN CCNG1 CCNK CCSER1 CCT4 CD276 CD38 CD99L2 CDC42BPB CDH10 CDH11 CDH13 CDH22 CDH8 CDH9 CDK13 CDK8 CDKL5 CECR2 CELF4 CELF6 CEP135 CEP290 CEP41 CGNL1 CHAMP1 CHD1 CHD2 CHD3 CHD7 CHD8 CHKB CHMP1A CHRFAM7A CHRM3 CHRNB3 CIB2 CIBAR2 CIC CIMAP1D CLASP1 CLCN4 CLN8 CLTCL1 CMIP CMPK2 CNGB3 CNKSR2 CNOT3 CNR1 CNTN3 CNTN4 CNTN5 CNTN6 CNTNAP2 CNTNAP3 CNTNAP4 CNTNAP5 COL28A1 CORO1A CPEB4 CPT2 CPZ CR1 CREBBP CSDE1 CSMD1 CSNK1E CTCF CTNNA2 CTNNA3 CTNNB1 CTNND2 CTTNBP2 CUL3 CUL7 CUX1 CUX2 CX3CR1 CYFIP1 CYLC2 CYP11B1 CYP27A1 DAGLA DAPP1 DDC DDX3X DDX53 DEAF1 DENR DEPDC5 DHCR7 DHX30 DIP2A DIP2C DIPK2A DISC1 DIXDC1 DLG1 DLG2 DLG4 DLGAP1 DLGAP2 DLGAP3 DLL1 DLX2 DLX3 DLX6 DMD DMPK DMWD DMXL2 DNAH10 DNAH17 DNAH3 DNER DNMT3A DOCK1 DOCK4 DOCK8 DOLK DPP10 DPP3 DPP4 DPP6 DPYD DPYSL2 DPYSL3 DRD1 DRD2 DRD3 DSCAM DST DUSP15 DVL3 DYDC1 DYDC2 DYNC1H1 DYRK1A EBF3 EEF1A2 EFR3A EGR3 EHMT1 EIF3G EIF4E EIF4G1 ELAVL2 ELAVL3 ELOVL2 ELP4 EMSY EN2 EP300 EP400 EPC2 EPHB2 EPPK1 ERBIN ERG ERMN ESR2 ESRRB ETFB EXOC3 EXOC5 EXOC6 EXOC6B EXT1 FABP5 FAM47A FAN1 FAT1 FBN1 FBXO11 FBXO33 FBXO40 FCRL6 FEZF2 FGA FHIT FMR1 FOXG1 FOXP1 FOXP2 FRK FRMPD4 GABBR2 GABRA3 GABRA4 GABRB2 GABRB3 GABRG3 GALNT14 GALNT8 GAS2L2 GATM GDA GFAP GGNBP2 GIGYF1 GIGYF2 GLIS1 GLO1 GLRA2 GNAI1 GNAS GNB1L GOLM2 GPC4 GPC6 GPD2 GPHN GPR37 GPR85 GPX1 GRIA1 GRIA2 GRID1 GRID2 GRID2IP GRIK2 GRIK3 GRIK4 GRIK5 GRIN1 GRIN2A GRIN2B GRIP1 GRM5 GRM7 GSTM1 GTF2I GUCY1A2 H2BC11 HCFC1 HCN1 HDAC4 HDAC8 HDLBP HECTD4 HECW2 HEPACAM HERC2 HIVEP2 HIVEP3 HLA-A HLA-B HLA-DPB1 HLA-DRB1 HLA-G HMGN1 HNRNPH2 HNRNPU HOMER1 HOXA1 HRAS HS3ST6 HSD11B1 HTR1B HTR3A HTR3C HUWE1 HYDIN ICA1 IL1R2 IL1RAPL1 IL1RAPL2 ILF2 IMMP2L INPP1 INTS1 INTS6 IQGAP3 IQSEC2 IRF2BPL ITGB3 ITPR1 ITSN1 JARID2 JMJD1C KANK1 KANSL1 KAT2B KAT6A KATNAL1 KATNAL2 KCNB1 KCNC1 KCND2 KCND3 KCNJ10 KCNJ15 KCNK7 KCNMA1 KCNQ2 KCNQ3 KCNS3 KCTD13 KDM1B KDM3B KDM4B KDM4C KDM5B KDM5C KDM6A KDM6B KHDRBS2 KIAA0232 KIAA1586 KIF13B KIF14 KIF5C KIRREL3 KLF16 KMT2A KMT2C KMT2E KMT5B KPTN KRR1 KRT26 KRTAP11-1 LAMA1 LAMB1 LDB1 LEO1 LEP LILRB2 LIN7B LMX1B LNPK LRBA LRFN2 LRFN5 LRP1 LRP2 LRRC1 LRRC4 LRRC4C LZTR1 LZTS2 MACROD2 MAGEL2 MAOA MAOB MAP1A MAPK3 MARK1 MBD1 MBD3 MBD4 MBD5 MBD6 MBOAT7 MCM4 MCM6 MCPH1 MDGA2 MECP2 MED12L MED13 MED13L MEF2C MEGF10 MEGF11 MEIS2 MEMO1 MET METTL26 MFRP MIB1 MKX MLANA MNT MRTFB MSANTD2 MSR1 MTF1 MTHFR MTOR MUC12 MUC4 MYH10 MYH4 MYO16 MYO1E MYO5A MYO5C MYO9B MYT1L NAA15 NAALADL2 NACC1 NAV2 NBEA NCKAP1 NCKAP5 NCOA1 NCOR1 NDUFA5 NEGR1 NEO1 NEXMIF NF1 NFE2L3 NFIA NFIB NFIX NINL NIPA1 NIPA2 NIPBL NLGN1 NLGN2 NLGN3 NLGN4X NLGN4Y NOTCH2NLA NPAS2 NR1D1 NR2F1 NR3C2 NR4A2 NRCAM NRP2 NRXN1 NRXN2 NRXN3 NSD1 NSMCE3 NTNG1 NTNG2 NTRK1 NTRK2 NTRK3 NUAK1 NUDCD2 NUP133 NUP155 NXPH1 OCRL ODAD4 OFD1 OPHN1 OR1C1 OR2M4 OR2T10 OR52M1 OTUD7A OTX1 OXT OXTR P2RX5 P4HA2 PACS1 PACS2 PAFAH1B2 PAH PAK1 PAK2 PALS2 PAPOLG PARD3B PATJ PAX5 PAX6 PBX1 PCCA PCCB PCDH10 PCDH11X PCDH15 PCDH19 PCDH9 PCDHA1 PCDHA10 PCDHA11 PCDHA12 PCDHA13 PCDHA2 PCDHA3 PCDHA4 PCDHA5 PCDHA6 PCDHA7 PCDHA8 PCDHA9 PCDHAC1 PCDHAC2 PCM1 PDCD1 PDE1C PDK2 PER1 PER2 PEX7 PHB1 PHF12 PHF2 PHF21A PHF3 PHF8 PHIP PHRF1 PIK3CG PIK3R2 PITX1 PLAUR PLCB1 PLCD4 PLN PLXNA3 PLXNA4 PLXNB1 PNPLA7 POGZ POLA2 POMGNT1 POMT1 PON1 POU3F3 PPFIA1 PPM1D PPP1R1B PPP1R9B PPP2CA PPP2R1B PPP2R5D PPP5C PREX1 PRICKLE1 PRICKLE2 PRKAR1B PRKCA PRKCB PRKD1 PRKD2 PRKDC PRKN PRODH PRPF39 PRR12 PRUNE2 PSD3 PSMD12 PTBP2 PTCHD1 PTEN PTGS2 PTK7 PTPN11 PTPRB PTPRC PTPRT PXDN PYHIN1 QRICH1 RAB11FIP5 RAB2A RAB39B RAB43 RAC1 RAD21 RAD21L1 RAI1 RALA RALGAPB RANBP17 RAPGEF4 RASSF5 RBFOX1 RBM27 REEP3 RELN RERE RFX3 RGS7 RHEB RHOXF1 RIMS1 RIMS3 RIT2 RLIM RNF135 RNF25 RNF38 ROBO2 RORA RORB RPL10 RPS10 RPS6KA2 RPS6KA3 SAE1 SAMD11 SASH1 SATB1 SATB2 SBF1 SCFD2 SCN1A SCN2A SCN4A SCN8A SCN9A SCP2 SDC2 SEMA5A SERPINE1 SETBP1 SETD1B SETD2 SETD5 SETDB1 SETDB2 SEZ6L2 SF3B1 SGSH SGSM3 SH3RF3 SHANK1 SHANK2 SHANK3 SHOX SIK1 SIN3A SKI SLC12A5 SLC1A1 SLC1A2 SLC22A15 SLC22A9 SLC24A2 SLC25A12 SLC25A27 SLC25A39 SLC27A4 SLC29A4 SLC35B1 SLC38A10 SLC45A1 SLC4A10 SLC6A1 SLC6A3 SLC6A4 SLC6A8 SLC7A3 SLC7A5 SLC7A7 SLC9A6 SLC9A9 SLCO1B3 SLITRK5 SMAD4 SMARCA2 SMARCA4 SMARCC2 SMC1A SMC3 SMG6 SMURF1 SNAP25 SND1 SNTG2 SNX14 SNX5 SOD1 SOS1 SOX5 SPARCL1 SPAST SPEN SPP2 SRCAP SRGAP3 SRPRA SRSF11 SSRP1 ST7L ST8SIA2 STAG1 STK39 STX1A STXBP1 STXBP5 STYK1 SUPT16H SYAP1 SYN1 SYN2 SYNCRIP SYNE1 SYNGAP1 SYNJ1 SYT1 SYT17 TAF1 TAF1C TAF6 TANC2 TAOK1 TAOK2 TBC1D23 TBC1D31 TBC1D5 TBCK TBL1X TBL1XR1 TBR1 TBX1 TCF20 TCF4 TCF7L2 TDO2 TECTA TEK TERB2 TERF2 TET2 TET3 THBS1 THRA TLK2 TM4SF19 TM4SF20 TM9SF4 TMEM39B TMLHE TNRC6B TOP3B TPO TRAF7 TRAPPC6B TRAPPC9 TRIM23 TRIM32 TRIM33 TRIO TRIP12 TRPC6 TRPM1 TRRAP TSC1 TSC2 TSHZ3 TSLIG3C TSPAN17 TSPAN4 TSPAN7 TSPOAP1 TTI2 TTN TUBGCP5 UBE2H UBE3A UBE3C UBN2 UBR1 UBR5 UIMC1 UNC13A UNC79 UNC80 UPF2 UPF3B USH2A USP15 USP45 USP7 USP9X USP9Y VAMP2 VASH1 VDR VEZF1 VIL1 VPS13B VSIG4 WAC WASF1 WDFY3 WDFY4 WDR26 WNK3 WNT1 WWOX XPC XPO1 YEATS2 YTHDC2 YWHAE YWHAG YY1 ZBTB16 ZBTB20 ZC3H11A ZC3H4 ZFYVE26 ZMIZ1 ZMYND11 ZMYND8 ZNF18 ZNF292 ZNF385B ZNF462 ZNF517 ZNF548 ZNF559 ZNF626 ZNF713 ZNF774 ZNF804A ZNF827 ZSWIM6 ZWILCH

Column: mmc2.xlsx-ASD_Genes_FM_vs_MGL-Symbol
Genes (936): ABAT ABCA10 ABCA13 ABCA7 ACD ACE ACHE ACTB ACTL6B ACTN4 ACY1 ADA ADCY3 ADCY5 ADK ADNP ADORA2A ADORA3 ADRB2 ADSL ADSS2 AFF2 AGAP1 AGAP2 AGBL4 AGMO AGO1 AGO3 AGO4 AGTR2 AHDC1 AHI1 AKAP9 ALDH1A3 ALDH5A1 ALG6 AMPD1 AMT ANK2 ANK3 ANKRD11 ANKS1B ANXA1 AP1S2 AP2S1 APBA2 APBB1 APH1A AR ARHGAP32 ARHGAP5 ARHGEF10 ARHGEF9 ARID1B ARID2 ARNT2 ARX ASAP2 ASB14 ASH1L ASMT ASPM ASTN2 ASXL3 ATP10A ATP1A1 ATP1A3 ATP2B2 ATP6V0A2 ATRX AUTS2 AVPR1A AVPR1B AZGP1 BAZ2B BBS4 BCAS1 BCKDK BCL11A BCORL1 BICDL1 BIRC6 BRAF BRCA2 BRD4 BRSK2 BRWD3 BST1 BTAF1 BTRC C12orf57 C15orf62 CA6 CACNA1A CACNA1B CACNA1C CACNA1D CACNA1E CACNA1F CACNA1G CACNA1H CACNA1I CACNA2D1 CACNA2D3 CACNB2 CADM1 CADM2 CADPS CADPS2 CAMK2A CAMK2B CAMK4 CAPN12 CAPRIN1 CARD11 CASK CASZ1 CC2D1A CCDC88C CCDC91 CCIN CCNG1 CCNK CCSER1 CCT4 CD276 CD38 CD99L2 CDC42BPB CDH10 CDH11 CDH13 CDH22 CDH8 CDH9 CDK13 CDK8 CDKL5 CECR2 CELF4 CELF6 CEP135 CEP290 CEP41 CGNL1 CHAMP1 CHD1 CHD2 CHD3 CHD7 CHD8 CHKB CHMP1A CHRFAM7A CHRM3 CHRNB3 CIB2 CIBAR2 CIC CIMAP1D CLASP1 CLCN4 CLN8 CLTCL1 CMIP CMPK2 CNGB3 CNKSR2 CNOT3 CNR1 CNTN3 CNTN4 CNTN5 CNTN6 CNTNAP2 CNTNAP3 CNTNAP4 CNTNAP5 COL28A1 CORO1A CPEB4 CPT2 CPZ CR1 CREBBP CSDE1 CSMD1 CSNK1E CTCF CTNNA2 CTNNA3 CTNNB1 CTNND2 CTTNBP2 CUL3 CUL7 CUX1 CUX2 CX3CR1 CYFIP1 CYLC2 CYP11B1 CYP27A1 DAGLA DAPP1 DDC DDX3X DDX53 DEAF1 DENR DEPDC5 DHCR7 DHX30 DIP2A DIP2C DIPK2A DISC1 DIXDC1 DLG1 DLG2 DLG4 DLGAP1 DLGAP2 DLGAP3 DLL1 DLX2 DLX3 DLX6 DMD DMPK DMWD DMXL2 DNAH10 DNAH17 DNAH3 DNER DNMT3A DOCK1 DOCK4 DOCK8 DOLK DPP10 DPP3 DPP4 DPP6 DPYD DPYSL2 DPYSL3 DRD1 DRD2 DRD3 DSCAM DST DUSP15 DVL3 DYDC1 DYDC2 DYNC1H1 DYRK1A EBF3 EEF1A2 EFR3A EGR3 EHMT1 EIF3G EIF4E EIF4G1 ELAVL2 ELAVL3 ELOVL2 ELP4 EMSY EN2 EP300 EP400 EPC2 EPHB2 EPPK1 ERBIN ERG ERMN ESR2 ESRRB ETFB EXOC3 EXOC5 EXOC6 EXOC6B EXT1 FABP5 FAM47A FAN1 FAT1 FBN1 FBXO11 FBXO33 FBXO40 FCRL6 FEZF2 FGA FHIT FMR1 FOXG1 FOXP1 FOXP2 FRK FRMPD4 GABBR2 GABRA3 GABRA4 GABRB2 GABRB3 GABRG3 GALNT13 GALNT14 GAS2L2 GATM GDA GFAP GGNBP2 GIGYF1 GIGYF2 GLIS1 GLO1 GLRA2 GNAI1 GNAS GNB1L GOLM2 GPC4 GPC6 GPD2 GPHN GPR37 GPR85 GPX1 GRIA1 GRIA2 GRID1 GRID2 GRID2IP GRIK2 GRIK3 GRIK4 GRIK5 GRIN1 GRIN2A GRIN2B GRIP1 GRM5 GRM7 GSTM1 GTF2I GUCY1A2 H2BC11 HCFC1 HCN1 HDAC4 HDAC8 HDLBP HECTD4 HECW2 HEPACAM HERC2 HIVEP2 HIVEP3 HLA-A HLA-B HLA-DPB1 HLA-DRB1 HLA-G HMGN1 HNRNPH2 HNRNPU HOMER1 HOXA1 HRAS HS3ST6 HSD11B1 HTR1B HTR3A HTR3C HUWE1 HYDIN ICA1 IL1R2 IL1RAPL1 IL1RAPL2 ILF2 IMMP2L INPP1 INTS1 INTS6 IQGAP3 IQSEC2 IRF2BPL ITGB3 ITPR1 ITSN1 JARID2 JMJD1C KANK1 KANSL1 KAT2B KAT6A KATNAL1 KATNAL2 KCNA6 KCNB1 KCNC1 KCND2 KCND3 KCNJ10 KCNJ15 KCNK7 KCNMA1 KCNQ2 KCNQ3 KCNS3 KCTD13 KDM1B KDM3B KDM4B KDM4C KDM5B KDM5C KDM6A KDM6B KHDRBS2 KIAA0232 KIAA1586 KIF13B KIF14 KIF5C KIRREL3 KLF16 KMT2A KMT2C KMT2E KMT5B KPTN KRR1 KRT26 KRTAP11-1 LAMA1 LAMB1 LDB1 LEO1 LEP LILRB2 LIN7B LMX1B LNPK LRBA LRFN2 LRFN5 LRP1 LRP2 LRRC1 LRRC4 LRRC4C LZTR1 LZTS2 MACROD2 MAGEL2 MAOA MAOB MAP1A MAPK3 MARK1 MBD1 MBD3 MBD4 MBD5 MBD6 MBOAT7 MCM4 MCM6 MCPH1 MDGA2 MECP2 MED12L MED13 MED13L MEF2C MEGF10 MEGF11 MEIS2 MEMO1 MET METTL26 MFRP MIB1 MKX MLANA MNT MRTFB MSANTD2 MSR1 MTF1 MTHFR MTOR MUC12 MUC4 MYH10 MYH4 MYO16 MYO1E MYO5A MYO5C MYO9B MYT1L NAA15 NAALADL2 NACC1 NAV2 NBEA NCKAP1 NCKAP5 NCOA1 NCOR1 NDUFA5 NEGR1 NEO1 NEXMIF NF1 NFE2L3 NFIA NFIB NFIX NINL NIPA1 NIPA2 NIPBL NLGN1 NLGN2 NLGN3 NLGN4X NLGN4Y NOTCH2NLA NPAS2 NR1D1 NR2F1 NR3C2 NR4A2 NRCAM NRP2 NRXN1 NRXN2 NRXN3 NSD1 NSMCE3 NTNG1 NTNG2 NTRK1 NTRK2 NTRK3 NUAK1 NUDCD2 NUP133 NUP155 NXPH1 OCRL ODAD4 OFD1 OPHN1 OR1C1 OR2M4 OR2T10 OR52M1 OTUD7A OTX1 OXT OXTR P2RX5 P4HA2 PACS1 PACS2 PAFAH1B2 PAH PAK1 PAK2 PAPOLG PARD3B PATJ PAX5 PAX6 PBX1 PCCA PCCB PCDH10 PCDH11X PCDH15 PCDH19 PCDH9 PCDHA1 PCDHA10 PCDHA11 PCDHA12 PCDHA13 PCDHA2 PCDHA3 PCDHA4 PCDHA5 PCDHA6 PCDHA7 PCDHA8 PCDHA9 PCDHAC1 PCDHAC2 PCM1 PDCD1 PDE1C PDK2 PER1 PER2 PEX7 PHB1 PHF12 PHF2 PHF21A PHF3 PHF8 PHIP PHRF1 PIK3CG PIK3R2 PITX1 PLAUR PLCB1 PLCD4 PLN PLXNA3 PLXNA4 PLXNB1 PNPLA7 POGZ POLA2 POMGNT1 POMT1 PON1 POU3F3 PPFIA1 PPM1D PPP1R1B PPP1R9B PPP2CA PPP2R1B PPP2R5D PPP5C PREX1 PRICKLE1 PRICKLE2 PRKAR1B PRKCA PRKCB PRKD1 PRKD2 PRKDC PRKN PRODH PRPF39 PRR12 PRUNE2 PSD3 PSMD12 PTBP2 PTCHD1 PTEN PTGS2 PTK7 PTPN11 PTPRB PTPRC PTPRT PXDN PYHIN1 QRICH1 RAB11FIP5 RAB2A RAB39B RAB43 RAC1 RAD21 RAD21L1 RAI1 RALA RALGAPB RANBP17 RAPGEF4 RASSF5 RBFOX1 RBM27 REEP3 RELN RERE RFX3 RGS7 RHEB RHOXF1 RIMS1 RIMS3 RIT2 RLIM RNF135 RNF25 RNF38 ROBO2 RORA RORB RPL10 RPS10 RPS6KA2 RPS6KA3 SAE1 SAMD11 SASH1 SATB1 SATB2 SBF1 SCFD2 SCN1A SCN2A SCN4A SCN8A SCN9A SCP2 SDC2 SEMA5A SERPINE1 SETBP1 SETD1B SETD2 SETD5 SETDB1 SETDB2 SEZ6L2 SF3B1 SGSH SGSM3 SH3RF3 SHANK1 SHANK2 SHANK3 SHOX SIK1 SIN3A SKI SLC12A5 SLC1A1 SLC1A2 SLC22A15 SLC22A9 SLC24A2 SLC25A12 SLC25A27 SLC25A39 SLC27A4 SLC29A4 SLC35B1 SLC38A10 SLC45A1 SLC4A10 SLC6A1 SLC6A3 SLC6A4 SLC6A8 SLC7A3 SLC7A5 SLC7A7 SLC9A6 SLC9A9 SLCO1B3 SLITRK5 SMAD4 SMARCA2 SMARCA4 SMARCC2 SMC1A SMC3 SMG6 SMURF1 SNAP25 SND1 SNTG2 SNX14 SNX5 SOD1 SOS1 SOX5 SPARCL1 SPAST SPEN SPP2 SRCAP SRGAP3 SRPRA SRSF11 SSRP1 ST7L ST8SIA2 STAG1 STK39 STX1A STXBP1 STXBP5 STYK1 SUPT16H SYAP1 SYN1 SYN2 SYNCRIP SYNE1 SYNGAP1 SYNJ1 SYT1 SYT17 TAF1 TAF1C TAF6 TANC2 TAOK1 TAOK2 TBC1D23 TBC1D31 TBC1D5 TBCK TBL1X TBL1XR1 TBR1 TBX1 TCF20 TCF4 TCF7L2 TDO2 TECTA TEK TERB2 TERF2 TET2 TET3 THBS1 THRA TLK2 TM4SF19 TM4SF20 TM9SF4 TMEM39B TMLHE TNRC6B TOP3B TPO TRAF7 TRAPPC6B TRAPPC9 TRIM23 TRIM32 TRIM33 TRIO TRIP12 TRPC6 TRPM1 TRRAP TSC1 TSC2 TSHZ3 TSLIG3C TSPAN17 TSPAN4 TSPAN7 TSPOAP1 TTI2 TTN TUBGCP5 UBE2H UBE3A UBE3C UBN2 UBR1 UBR5 UIMC1 UNC13A UNC79 UNC80 UPF2 UPF3B USH2A USP15 USP45 USP7 USP9X USP9Y VAMP2 VASH1 VDR VEZF1 VIL1 VPS13B VSIG4 WAC WASF1 WDFY3 WDFY4 WDR26 WNK3 WNT1 WWOX XPC XPO1 YEATS2 YTHDC2 YWHAE YWHAG YY1 ZBTB16 ZBTB20 ZC3H11A ZC3H4 ZFYVE26 ZMIZ1 ZMYND11 ZMYND8 ZNF18 ZNF292 ZNF385B ZNF462 ZNF517 ZNF548 ZNF559 ZNF626 ZNF713 ZNF774 ZNF804A ZNF827 ZSWIM6 ZWILCH

Column: mmc3.xlsx-NanoString_DEG-Name
Genes (39): ADAM19 ADAMTS3 ANGPT1 B4GALT4 BTK CLIC4 COL11A1 COL1A2 COL3A1 COL4A2 CXCL14 FGF7 FLNB FLT1 GATA6 HPGDS IKZF1 IL17RA ITGA5 ITGAM ITGAX ITGB1 ITGB2 LAPTM5 MAP3K4 MAPK13 NOX4 PDGFRA PIK3CG PPARG PRKCI PTGS1 SKIL SOCS1 TNC TREM2 TYROBP VAV2 VEGFA

Column: mmc3.xlsx-NanoString_Normalized-Name
Genes (729): ABCC8 ACAD10 ACLY ACOD1 ACOT1 ACOT11 ACOX1 ADAM19 ADAM8 ADAMTS1 ADAMTS12 ADAMTS14 ADAMTS17 ADAMTS2 ADAMTS3 ADAMTS4 ADAMTS9 ADCYAP1R1 ADGRE1 ADGRE5 ADORA2A ADORA3 AIF1 AKAP13 ALCAM ALOX15 ALOX5 ALOX5AP ANGPT1 ANGPT2 ANOS1 ANXA1 ANXA4 AOAH APOE AREG ARF6 ARG1 ARHGEF28 ARHGEF6 ARMC1 ATF3 B4GALT4 BATF BATF3 BCL10 BCL2 BCL6 BID BIRC2 BIRC3 BIRC5 BMP6 BMP8A BTG2 BTK BTLA C1QA C1QB C1QC C3 C3AR1 C4A C5 C5AR1 CALR CAMP CASP1 CASP10 CASP5 CASP7 CAV1 CBR1 CCL1 CCL11 CCL13 CCL14 CCL15 CCL16 CCL17 CCL18 CCL19 CCL2 CCL20 CCL21 CCL22 CCL23 CCL24 CCL25 CCL26 CCL27 CCL28 CCL3 CCL3L1 CCL4 CCL5 CCL7 CCL8 CCN1 CCN2 CCNB2 CCR1 CCR2 CCR3 CCR4 CCR5 CCR6 CCR7 CCR8 CCR9 CCRL2 CD14 CD151 CD163 CD180 CD1A CD1B CD1C CD1E CD209 CD244 CD247 CD27 CD274 CD276 CD28 CD34 CD36 CD38 CD40 CD40LG CD44 CD47 CD68 CD69 CD70 CD74 CD80 CD83 CD84 CD86 CD99 CDC20 CDH1 CDH11 CDH13 CDH2 CDH4 CDH5 CDKN1A CEACAM1 CEACAM8 CEBPA CEBPB CEBPD CEBPG CETP CLC CLDN1 CLEC1B CLEC5A CLEC7A CLEC9A CLIC4 CMA1 CNKSR1 CNN2 COASY COL10A1 COL11A1 COL12A1 COL14A1 COL15A1 COL17A1 COL1A2 COL3A1 COL4A1 COL4A2 CPA3 CRABP2 CREM CRIP1 CSF1 CSF1R CSF2 CSF2RA CSF3 CSF3R CSTB CTLA4 CTNNB1 CTSA CTSD CTSG CTSL CTSS CTTNBP2 CX3CL1 CX3CR1 CXCL1 CXCL10 CXCL11 CXCL12 CXCL13 CXCL14 CXCL16 CXCL2 CXCL3 CXCL5 CXCL6 CXCL8 CXCL9 CXCR1 CXCR2 CXCR3 CXCR4 CXCR5 CXCR6 CYBB CYP1B1 CYP3A4 CYSLTR1 CYTIP DAGLB DAXX DDR2 DES DHRS3 DNAJB6 DPP4 DUSP1 DUSP2 DUSP6 EDN1 EGF EGR2 EGR3 EIF4EBP2 ELANE ELL2 ELOVL6 EMP1 EN1 ENC1 ENPEP ENPP2 EPHB6 EPX ERCC1 ERG ETS1 F11R FABP4 FADD FAF1 FAS FASN FBP1 FBXL7 FCAR FCER1A FCER2 FCGR1A FCGR2A FCGR2B FCGR3A FCN1 FEM1C FGF10 FGF18 FGF2 FGF7 FGFR1 FLNB FLRT2 FLT1 FLT3 FN1 FOSB FOSL1 FPR1 FPR2 FPR3 FSCN1 FURIN FUT4 FYN FZD4 FZD6 FZD9 GADD45B GATA1 GATA2 GATA3 GATA6 GCH1 GEM GK5 GLG1 GNAI3 GOLIM4 GPR183 GPR65 GRN GSN GTF2H2 GZMA H1-2 H2AC18 HAVCR1 HAVCR2 HBEGF HDAC5 HDAC6 HDC HES1 HES4 HGF HIF1A HIP1R HIVEP1 HLA-DMA HLA-DMB HLA-DOB HLA-DPA1 HLA-DPB1 HLA-DQA1 HLA-DQB1 HLA-DRA HLA-DRB3 HMGB1 HNF1B HOXD4 HPGD HPGDS HRAS HSPG2 ICAM1 ICOS ICOSLG ID1 ID2 ID3 IDO1 IDO2 IER3 IFIT1 IFNA2 IFNAR1 IFNAR2 IFNB1 IFNG IFNGR1 IGF1 IGF2 IKBKE IKZF1 IL10 IL10RA IL12A IL12B IL13 IL15 IL15RA IL17RA IL18 IL18R1 IL1A IL1B IL1R1 IL1R2 IL1RAP IL1RN IL2 IL21R IL22 IL23A IL25 IL27 IL27RA IL3 IL33 IL33R IL3RA IL4 IL4I1 IL4R IL5 IL5RA IL6 IL6R IL9 INSIG1 INSR IRF1 IRF2 IRF3 IRF4 IRF5 IRF7 IRF8 ISG15 ITGA4 ITGA5 ITGAL ITGAM ITGAX ITGB1 ITGB2 ITGB7 JAG1 JAK3 JAML JUN KALRN KCNAB1 KIAA1671 KIF20A KIT KITLG KLF10 KLF4 KLK3 KLRK1 KRABD3 LAG3 LAMB2 LAMB3 LAMP3 LAPTM5 LAT LAT2 LDLR LGALS3 LIF LIPA LOXL2 LPL LRP5 LRP6 LST1 LTA LTA4H LTB LTB4R LTB4R2 MAFB MAFF MALT1 MAN2B1 MAP2K1 MAP2K2 MAP2K3 MAP2K4 MAP3K14 MAP3K4 MAPK11 MAPK12 MAPK13 MAPK14 MARCKSL1 MARCO MCM5 MERTK MET MIF MMP1 MMP10 MMP12 MMP13 MMP19 MMP8 MMP9 MOB3C MOK MPEG1 MPO MRC1 MRC2 MS4A1 MS4A2 MSC MSH2 MX1 MX2 MYC MYD88 MYH4 MYOD1 NAMPT NCF2 NCOR1 NDC80 NDUFA7 NECTIN1 NECTIN2 NFATC1 NFATC2 NFIL3 NFKB1 NFKBIA NFKBIE NFKBIZ NFYC NGF NKG7 NLRP3 NMB NOD1 NOD2 NOS2 NOX1 NOX3 NOX4 NR1H3 NR2F6 NR4A1 NR4A2 NRIP3 OLR1 OSCAR OSM P2RX1 PBX1 PBX3 PCLAF PDCD1 PDCD1LG2 PDE4A PDGFA PDGFB PDGFRA PDZK1IP1 PELI1 PF4 PFDN6 PGGT1B PGLYRP1 PHLDA2 PIK3CG PIM2 PLAU PLAUR POLR1F PPARG PRDX1 PRDX3 PRG2 PRG3 PRKCA PRKCI PROK2 PROS1 PRRX1 PSMB8 PSMB9 PSME2 PTAFR PTGDR PTGDR2 PTGDS PTGER2 PTGS1 PTGS2 PTPN14 PTPRB PTPRC PTPRK PTX3 PYCARD RAB20 RAB3D RAD51 RAF1 RAPGEF4 RASAL1 RASGRF2 RBP1 RETNLB RGL1 RGS1 RGS16 RGS6 RHOC RHOG RHOJ RICTOR RIN2 RIPK2 RNASE2 RNASE3 RND3 ROS1 RUNX2 S100A10 S100A11 S100A4 S100A8 S100A9 S1PR1 SAA1 SCIN SELE SELL SELP SELPLG SEMA4A SEMA4B SEMA5A SEMA6D SERINC2 SERPINB2 SERPINB6 SERPINB7 SERPINB9 SERPINE1 SERPINE3 SESN1 SFRP4 SGPP1 SIGLEC1 SIGLEC5 SIRPA SKI SKIL SLC16A6 SMAD1 SMAD2 SMAD7 SMARCD3 SOCS1 SOCS2 SOCS3 SP4 SPHK1 SPRY2 SPTBN1 SQSTM1 STAB1 STAT1 STAT3 STAT4 STAT5A STAT5B STAT6 STING1 STK17A SYK TAP1 TAP2 TAPBP TEK TEP1 TERF2IP TFCP2 TGFA TGFB1 TGFBR3 TGM2 THBD TIGIT TIMD4 TIMP3 TLR1 TLR10 TLR2 TLR3 TLR4 TLR5 TLR6 TLR7 TLR8 TLR9 TM7SF3 TNC TNF TNFAIP3 TNFAIP6 TNFAIP8 TNFRSF11A TNFRSF12A TNFRSF14 TNFRSF1A TNFRSF1B TNFRSF4 TNFRSF8 TNFRSF9 TNFSF10 TNFSF4 TNFSF9 TOP2A TPSAB1 TRAF1 TRAF2 TRAF6 TRAFD1 TREM1 TREM2 TREX1 TRIM9 TSPAN7 TSPAN8 TTK TUBA1A TUBA4A TXN TXNDC16 TYROBP USP18 VAMP2 VASP VAV1 VAV2 VCAM1 VEGFA VEGFC VRK2 VSIR VTCN1 VWA5A WAS XCR1 YAP1 YES1 ZFP92 ZMPSTE24 ZNF148 ZNF77 ZNRF2
